Paper: PMC11779637
Source: Rummagene, which extracts columns of genes from supplementary tables. Genes are given as human symbols even where the study used another organism, and not in the table's order.

Column: 43018_2024_876_MOESM2_ESM.xlsx-Table_S2-Table_S2_Curated_list_of_EAC_canonical_drivers
Genes (54): APC, ARID1A, ARID1B, ARID2, ATM, AXIN1, B2M, BRAF, CCND1, CCND3, CCNE1, CDH1, CDK6, CDKN1B, CDKN2A, CTNNB1, EGFR, ELF3, EPHA3, ERBB2, FBXW7, FGFR2, FLCN, FOXA1, JAK1, KDM6A, KMT2C, KRAS, MAP2K4, MAP3K1, MDM2, MET, MYC, MYD88, NOTCH1, PBRM1, PIK3CA, PIK3R1, PPM1D, PRDM1, PTEN, PTPRD, RB1, RNF43, RUNX1, SDHB, SH2B3, SMAD4, SMARCA4, STAG2, STK11, TGFBR2, TP53, ZFHX3

Column: 43018_2024_876_MOESM3_ESM.xlsx-Figure_1C-Cell_cycle_genes
Genes (8): CCND1, CCND3, CCNE1, CDK6, CDKN2A, MDM2, RB1, TP53

Column: 43018_2024_876_MOESM5_ESM.xlsx-Figure_3G-Gene; 43018_2024_876_MOESM12_ESM.xlsx-EDF3-Gene_symbol
Genes (26): CDKN2A, CDKN2B, DMRTA1, ELAVL2, FOCAD, HACD4, IFNA1, IFNA10, IFNA13, IFNA14, IFNA16, IFNA17, IFNA2, IFNA21, IFNA4, IFNA5, IFNA6, IFNA7, IFNA8, IFNB1, IFNE, IFNW1, IZUMO3, KLHL9, MLLT3, MTAP

Column: 43018_2024_876_MOESM6_ESM.xlsx-Figure_4G-Gene
Genes (43): B2M, BST2, C1R, CD40, CD86, CFB, CMPK2, DHX58, FCGR1A, HERC6, HLA-DQA1, IDO1, IFI27, IFI44, IFI44L, IFIH1, IFIT1, IFIT2, IFIT3, IL2RB, IL6, IRF4, IRF7, ISG15, ITGB7, MX1, MX2, NLRC5, OAS2, OAS3, PARP14, PML, PSMB9, RSAD2, RTP4, SECTM1, SLAMF7, SP110, ST8SIA4, STAT1, USP18, VAMP8, XAF1

Column: 43018_2024_876_MOESM6_ESM.xlsx-Figure_4H-Gene
Genes (23): BST2, CMPK2, CSF1, DHX58, HERC6, IFI27, IFI44, IFI44L, IFIH1, IFIT2, IFIT3, IRF7, ISG15, LAMP3, MOV10, MX1, PARP14, PARP9, PSMB9, RSAD2, RTP4, SP110, USP18

Column: 43018_2024_876_MOESM6_ESM.xlsx-Figure_4I-Gene
Genes (47): B2M, BST2, C1R, CD40, CD86, CFB, CMPK2, CSF1, DHX58, FCGR1A, HERC6, HLA-DQA1, IDO1, IFI27, IFI44, IFI44L, IFIH1, IFIT1, IFIT2, IFIT3, IL2RB, IL6, IRF4, IRF7, ISG15, ITGB7, LAMP3, MOV10, MX1, MX2, NLRC5, OAS2, OAS3, PARP14, PARP9, PML, PSMB9, RSAD2, RTP4, SECTM1, SLAMF7, SP110, ST8SIA4, STAT1, USP18, VAMP8, XAF1

Column: 43018_2024_876_MOESM9_ESM.xlsx-Figure_6E-Enriched_genes
Genes (45): CSTA, DSC3, DSG1, DSG4, FLG, IVL, KLK12, KLK13, KLK5, KRT1, KRT13, KRT14, KRT16, KRT2, KRT24, KRT3, KRT31, KRT32, KRT4, KRT5, KRT6A, KRT6B, KRT6C, KRT75, KRT76, KRT78, KRT79, KRT80, LCE3D, LCE3E, LIPK, PKP1, RPTN, SPINK6, SPRR1A, SPRR1B, SPRR2A, SPRR2B, SPRR2D, SPRR2E, SPRR2F, SPRR2G, SPRR3, TGM1, TGM5

Column: 43018_2024_876_MOESM9_ESM.xlsx-Figure_6G-Gene_symbol
Genes (1994): A2ML1, A4GNT, AADAC, AADAT, ABCA1, ABCA12, ABCA13, ABCA4, ABCA7, ABCC1, ABCC12, ABCC5, ABHD3, ABHD5, ABI3, ABLIM3, ABR, ABTB1, ACADL, ACAP3, ACCS, ACER2, ACLY, ACOD1, ACP3, ACP4, ACP6, ACP7, ACRV1, ACSBG1, ACSM5, ADA, ADAM21, ADAM8, ADAMTS1, ADAMTS15, ADAMTS20, ADAMTS4, ADAMTS6, ADAMTS9, ADAMTSL1, ADAP2, ADAT2, ADAT3, ADCY1, ADCY4, ADGRE2, ADGRE3, ADGRF1, ADGRG3, ADGRG6, ADGRV1, ADH7, ADHFE1, ADIRF, ADRA1D, ADRB1, ADRB2, ADTRP, AFAP1L1, AFAP1L2, AFM, AFP, AGAP6, AGER, AGR2, AHCYL2, AHNAK2, AIF1L, AIM2, AJAP1, AKAP12, AKAP17A, AKAP4, AKAP7, AKAP8L, AKAP9, AKR1B10, AKR1B15, AKR1C2, AKR7A3, ALDH1A1, ALDH3A1, ALDH3A2, ALDH3B2, ALDH7A1, ALDOB, ALKBH3, ALOX12, ALOX12B, ALOX15B, ALOXE3, ALPK2, ALPL, AMER3, AMTN, ANAPC2, ANGPTL3, ANGPTL8, ANK1, ANKDD1B, ANKIB1, ANKRD22, ANKRD29, ANKRD31, ANKRD33, ANKRD35, ANKRD36C, ANKRD37, ANKRD45, ANKRD55, ANO7, ANO9, ANP32B, ANPEP, ANXA1, ANXA10, APCDD1, APLN, APOA1, APOA2, APOA4, APOBEC3A, APOBR, APOH, APOM, AQP10, AQP12A, AQP2, AQP3, AQP7, AQP8, AREG, ARG2, ARHGAP22, ARHGAP4, ARHGAP9, ARHGDIG, ARHGEF15, ARHGEF2, ARHGEF28, ARHGEF37, ARHGEF4, ARID3C, ARID5A, ARL14, ARL14EPL, ARL9, ARPC4-TTLL3, ARRB2, ARRDC4, ARSF, ART3, ASB11, ASB16, ASB4, ASCL1, ASGR2, ASIC3, ASIC5, ASPG, ASPHD2, ASPRV1, ASTL, ATF7-NPFF, ATG9B, ATOH1, ATP12A, ATP13A4, ATP13A5, ATP2A1, ATP2A3, ATP2C2, ATP4A, ATP4B, ATP6V0A4, ATP6V0D2, AUH, AVIL, AZU1, B3GNT6, B4GALNT2, B4GALNT3, BACE2, BAG3, BARX1, BASP1, BAX, BCAT2, BCKDHA, BCL2L2-PABPN1, BCL3, BDKRB1, BEX1, BEX2, BEX4, BGLAP, BHLHE40, BICD2, BIN2, BIRC3, BMP5, BMPER, BMPR1B, BMX, BNC1, BNIPL, BOLA3, BPIFA2, BPIFC, BTF3, BTN1A1, BTN3A1, BTN3A3, BUB1B-PAK6, C10orf67, C11orf21, C11orf91, C15orf62, C16orf89, C16orf95, C19orf12, C19orf18, C19orf38, C22orf23, C2CD4B, C2CD4C, C2CD4D, C2orf66, C5orf52, C6, C6orf141, C6orf15, C6orf52, C8B, C8orf48, CA12, CA2, CA7, CA9, CABIN1, CACNA1C, CACNA1E, CACNA1H, CADM3, CALCB, CALCR, CALHM3, CALML3, CAMKK1, CAMTA2, CAPN13, CAPN14, CAPN8, CAPN9, CAPNS2, CAPRIN2, CAPZA3, CARNS1, CASP1, CASP14, CASS4, CBLIF, CBR1, CBR3, CCBE1, CCDC102B, CCDC124, CCDC141, CCDC150, CCDC154, CCDC174, CCDC178, CCDC188, CCDC190, CCDC57, CCDC60, CCK, CCL21, CCL24, CCL25, CCND2, CCNE1, CCNL2, CCNP, CD177, CD1B, CD200R1L, CD209, CD274, CD300E, CD300LD, CD300LG, CD59, CD70, CDA, CDC20B, CDH12, CDH2, CDHR1, CDHR2, CDK11A, CDK6, CDKN1C, CDKN2B, CDSN, CDX1, CEACAM1, CEACAM3, CELA3A, CELA3B, CEND1, CEP15, CEP295NL, CERS3, CERS4, CES1, CFAP126, CFAP20DC, CFAP46, CFAP47, CFAP73, CFC1, CFC1B, CFD, CGB7, CGB8, CHAD, CHFR, CHGA, CHI3L1, CHIA, CHIT1, CHL1, CHRDL2, CHRNA7, CHRND, CHRNE, CHST3, CHST9, CIART, CIB4, CIDEA, CIDEB, CIITA, CIMAP2, CIMIP2C, CIP2A, CIT, CKMT2, CKS2, CLASRP, CLCA1, CLCA2, CLCA4, CLCF1, CLDN10, CLDN14, CLDN17, CLDN18, CLDN2, CLDN24, CLDN5, CLDND2, CLEC18A, CLEC4E, CLIC3, CLIP1, CLNK, CMTM2, CNFN, CNOT3, CNTD1, CNTN3, CNTNAP1, CNTNAP5, COL11A2, COL16A1, COL17A1, COL22A1, COL27A1, COL2A1, COL5A3, COL7A1, COLEC10, COLGALT2, COQ8A, COX8C, COXFA4L2, COXFA4L3, CP, CPA2, CPA4, CPA6, CPB1, CPLX1, CPLX2, CPS1, CRABP2, CRACR2A, CRCT1, CREB3L3, CRIPTO, CRISP2, CRISP3, CRNN, CROCC, CRP, CRYAB, CRYBA2, CRYBG1, CRYGD, CSF2, CSF3, CSF3R, CSPG4, CSRP2, CST4, CST6, CSTA, CSTB, CSTL1, CT45A5, CT55, CTAG1B, CWH43, CXCL10, CXCL14, CXCL3, CXCL5, CXCL9, CXCR1, CXCR2, CYP19A1, CYP21A2, CYP24A1, CYP27C1, CYP2A13, CYP2C18, CYP2C8, CYP2E1, CYP3A4, CYP4A11, CYP4F12, CYP4F2, CYP4F22, CYP4X1, CYP4Z1, CYSRT1, CYTH4, DAB1, DAPL1, DAZ1, DCAF12L1, DCAF12L2, DCHS2, DCSTAMP, DDI1, DDIAS, DDX51, DEFA1, DEFA1B, DEFA3, DEFA6, DEFB1, DEFB103B, DEFB126, DEFB4A, DEFB4B, DENND2C, DENND2D, DEPTOR, DGKD, DHDH, DHRS1, DHRS2, DHRS9, DIO1, DIRAS2, DISP2, DLGAP1, DLL1, DLX5, DMBT1, DMKN, DMPK, DNAH14, DNAH2, DNAH8, DNAJB1, DNAJC5B, DNALI1, DNASE1L3, DNASE2B, DNER, DNMT3L, DOC2B, DOCK6, DOP1B, DPEP1, DPM3, DPPA3, DPPA5, DRC11, DRD1, DRGX, DSC2, DSC3, DSCAML1, DSG1, DSG3, DSG4, DSP, DSPP, DTHD1, DUOXA1, DUOXA2, DUS3L, DUSP1, DUSP2, DVL1, DYDC2, DYNAP, DYNLL1, DYSF, ECHDC3, ECI2, ECM1, EDARADD, EDDM13, EHD3, ELANE, ELAPOR1, ELL2, EMILIN2, EMP1, ENAM, ENDOU, ENPEP, ENTPD3, EPB41L3, EPGN, EPHA1, EPHA4, EPHB3, EPHX1, EPHX2, EPHX3, EPN2, EPS8L1, EPS8L3, EQTN, EREG, ERGIC1, ERICH4, ERN2, ERO1B, ERVFRD-1, ESRP2, ESRRG, ESX1, ESYT3, ETNPPL, EVC, EVI5L, EVL, EVPLL, EXOC6B, EYA1, EZHIP, F13B, FAAH, FABP1, FABP3, FABP4, FABP5, FABP7, FADS3, FAIM2, FAM107B, FAM110B, FAM133B, FAM135B, FAM177B, FAM193B, FAM20A, FAM228A, FAM25A, FAM25G, FAM9C, FASLG, FAT2, FBP2, FBXW10, FCAR, FCGR3B, FCRL6, FER1L6, FERMT3, FETUB, FFAR2, FGA, FGB, FGD5, FGFBP1, FGG, FGL1, FGR, FHDC1, FHIT, FHOD1, FHOD3, FKBP5, FLG, FLG2, FLNB, FLT4, FLVCR2, FMO2, FMO5, FNDC4, FOCAD, FOLR3, FOSL1, FOSL2, FOXA2, FOXB1, FOXE1, FOXG1, FOXN1, FOXR2, FPR2, FRMD3, FRMD4B, FSCN1, FSD1L, FST, FTSJ1, FUT1, FXN, FXYD4, FYB2, FYN, G0S2, GABBR1, GABRA4, GABRB2, GABRE, GAGE1, GALNT13, GALNT8, GATA5, GATA6, GATAD1, GBA2, GBP1, GBP5, GBP6, GBP7, GC, GCKR, GCNT1, GCNT4, GCOM1, GDPD3, GEMIN4, GFM2, GHRL, GJA3, GJB2, GJB5, GJB6, GJB7, GKN1, GKN2, GLDC, GLI2, GLRA3, GLT1D1, GLTP, GLUL, GM2A, GMNC, GMPR, GNA15, GNE, GNG4, GNRH2, GNRHR, GOLGA7B, GOLGA8J, GOLGA8T, GP2, GP6, GPATCH4, GPER1, GPR142, GPR155, GPR17, GPR27, GPR4, GPR87, GPRC5D, GPRIN2, GPT2, GPX3, GRAMD1A, GRAPL, GRHL1, GRHL3, GRIP2, GRIPAP1, GRK2, GRK5, GRK6, GSDMC, GSTA1, GSTA3, GSTA4, GSTM1, GSTM2, GSTM4, GSTP1, GUCA1B, GUCA2A, GUCY2C, GYS2, GZMH, H2BW1, H4C3, HABP2, HAL, HAO1, HAS3, HAUS5, HAVCR1, HBA1, HCAR2, HCAR3, HCK, HCLS1, HDC, HECTD4, HEPACAM2, HEPHL1, HERC6, HES2, HES6, HGD, HHIPL2, HIPK2, HIPK4, HK2, HK3, HLA-DPB1, HLA-DQA1, HLA-DQA2, HLA-DRB1, HLA-DRB5, HLA-F, HMGA2, HMGCR, HMGCS2, HMGXB3, HOMER2, HOMER3, HOPX, HOXA11, HOXA6, HOXC6, HOXC9, HOXD1, HP, HPSE, HPX, HRAS, HRCT1, HRH2, HRNR, HS3ST3A1, HS6ST2, HSD17B4, HSD3B1, HSPA1A, HSPA1B, HSPA2, HSPA4L, HSPA6, HSPB1, HSPB8, HTR1B, HTR2C, HTR3B, HTR3E, HTR4, HTR7, HUS1B, HYAL3, ICOSLG, IDH2, IER3, IFFO1, IFFO2, IFI44, IFI6, IGF2BP2, IGFBP6, IGFBPL1, IGFL1, IGLON5, IKZF3, IL11, IL11RA, IL1A, IL1B, IL1R2, IL1RN, IL20, IL20RB, IL24, IL27, IL33, IL33R, IL36A, IL36B, IL36G, IL36R, IL36RN, IL37, IL4I1, IL6, IMPA2, IMPDH1, INA, INHBB, INKA1, INO80B, INSL4, INVS, IPPK, IQGAP2, IRX2, ISG15, ISL1, ITGAL, ITGAX, ITIH1, ITIH2, ITIH4, ITIH6, ITLN2, ITPKB, ITPKC, ITPR3, ITPRID1, ITPRIP, IVL, IZUMO1, JAK2, JAK3, JAKMIP3, JAML, JMJD7, JPH1, KANK1, KCNA6, KCNE2, KCNJ12, KCNJ13, KCNJ15, KCNJ16, KCNK16, KCNK7, KCNMB2, KCNQ3, KCTD16, KDM4E, KEL, KIF19, KIF26B, KIR2DL4, KLB, KLC3, KLF2, KLF4, KLF6, KLHL13, KLHL17, KLHL25, KLHL32, KLK1, KLK12, KLK13, KLK4, KLK5, KLK7, KLK8, KLKB1, KLRC2, KLRC3, KLRC4, KMT2B, KNG1, KPNA7, KPRP, KRI1, KRIT1, KRT1, KRT13, KRT14, KRT16, KRT17, KRT2, KRT24, KRT25, KRT3, KRT31, KRT33A, KRT34, KRT37, KRT4, KRT5, KRT6A, KRT6B, KRT6C, KRT75, KRT76, KRT78, KRT79, KRT84, KRTAP5-1, KRTAP5-5, KRTDAP, KYNU, L3MBTL4, LAG3, LAIR2, LAMA3, LBP, LCE2B, LCE3A, LCE3D, LCE3E, LCK, LCN6, LCP2, LCT, LDHD, LDOC1, LEFTY1, LENG8, LEP, LETM2, LGALS12, LGALS2, LGALS7, LGALS7B, LGALS9B, LGALS9C, LGALSL, LHFPL3, LIFR, LILRA5, LILRA6, LILRB1, LILRB2, LILRB4, LILRB5, LIMS2, LIN28B, LINGO2, LIPF, LIPJ, LIPK, LIPM, LIPN, LLGL2, LMNA, LMNTD1, LMOD2, LPA, LPAR3, LRATD1, LRFN2, LRRC26, LRRC37A, LRRC37A2, LRRC4, LRRD1, LRRFIP2, LRRTM1, LRRTM3, LTB4R, LTB4R2, LY6D, LY6G6C, LY6G6F-LY6G6D, LY6H, LYLDT1, LYNX1, LYPD3, LYPD5, LYZ, MAB21L3, MAF, MAGEA1, MAGEA11, MAGEA9, MAGEB1, MAGEB2, MAGEC1, MAGED4, MAGED4B, MAL, MAML3, MANSC4, MAP3K14, MAP3K4, MAP4K4, MAP7D2, MAPK7, MAPKBP1, MAPRE3, MARCO, MAST4, MBIP, MBOAT2, MBOAT4, MCEMP1, MCF2L, MCU, MDFI, ME1, ME3, MED16, MEFV, MEI4, MEIG1, MEIOB, MGAM, MIA, MICAL1, MICALL1, MINK1, MISP3, MLIP, MLLT1, MLN, MLPH, MMP1, MMP20, MMP25, MMP3, MNDA, MOG, MPZL2, MREG, MRM3, MRO, MROH2B, MRPS24, MRPS35, MS4A14, MSN, MST1R, MSX2, MT1A, MT1G, MT1H, MT1M, MT1X, MT2A, MTERF1, MTG1, MTSS1, MUC12, MUC21, MUC22, MUC4, MUC5AC, MUC6, MUCL1, MUCL3, MVK, MX1, MX2, MXD1, MYADM, MYB, MYBPC1, MYC, MYCL, MYCN, MYD88, MYEOV, MYL3, MYL4, MYO1F, MYO3A, MYO3B, MYO9B, MYOZ2, MYRIP, MYZAP, MZF1, N4BP3, NAA11, NAPSA, NAT8, NBEAL2, NCCRP1, NCF4, NCKAP5, NCR1, NDRG1, NDST1, NDST4, NDUFAF2, NDUFV1, NEB, NECTIN1, NEDD4L, NEFM, NELL2, NET1, NEURL1, NFAM1, NFE2, NGF, NHP2, NHSL1, NIPAL4, NKAIN2, NKD2, NKG7, NKX2-1, NKX2-2, NKX6-2, NLN, NLRC5, NLRP11, NLRP4, NLRP7, NLRP9, NMU, NOD2, NOP16, NOS2, NOS3, NOTCH4, NOTUM, NPC1, NPDC1, NPHS1, NPSR1, NR4A1, NR4A3, NRAP, NRG1, NRSN1, NSG1, NT5C1B, NTRK2, NTS, NUAK2, NUDT11, NUDT17, NUPR2, NXF3, NXN, NXPE1, NXPE2, NXPE4, NYAP2, OAS1, OAS2, OASL, OAT, OBP2A, OBP2B, OBSCN, OGDHL, OLFM4, OPTC, OR10A4, OR10A5, OR1J1, OR1J4, OR2A1, OR2AG2, OR2B2, OR2B6, OR2D3, OR6A2, ORM1, ORM2, OSBPL6, OSBPL7, OSCAR, OSGIN1, OSM, OTOP2, OTOP3, OTX2, OVOL1, OXCT1, OXCT2, P2RY1, P2RY6, P3H2, PADI1, PADI3, PADI4, PAF1, PAGE1, PAGE2, PAIP2B, PAPPA, PAQR5, PATE1, PATE2, PATE3, PATE4, PAX4, PAX9, PCARE, PCBP3, PCDHA1, PCDHA10, PCDHA2, PCDHA3, PCDHA5, PCDHA6, PCDHA8, PCDHA9, PCDHB14, PCDHB15, PCDHB5, PCDHGA2, PCDHGA3, PCDHGA5, PCDHGA6, PCDHGA7, PCDHGA8, PCDHGB4, PCDHGB6, PCDHGC3, PCDHGC5, PCNT, PCP4L1, PCSK2, PDC, PDCD1, PDCD2L, PDCD5, PDCL2, PDE1B, PDIA2, PDILT, PDK4, PDLIM7, PDZRN3, PEAR1, PERP, PEX1, PFKFB4, PFKL, PGA3, PGA4, PGA5, PGAM2, PGBD5, PGC, PGLYRP3, PGLYRP4, PGS1, PHKA1, PHLDB2, PHYHIPL, PHYKPL, PI15, PI3, PIAS3, PIK3C2G, PILRA, PIP, PIP5K1B, PITPNM2, PITX1, PITX2, PIWIL1, PIWIL2, PIWIL3, PKLR, PKP1, PLA2G12B, PLA2G2A, PLA2G2D, PLA2G2E, PLA2G2F, PLA2G3, PLA2G4A, PLA2G4C, PLA2G4D, PLA2G4E, PLA2G4F, PLA2G6, PLAAT4, PLAC1, PLAT, PLCB4, PLCD1, PLCD4, PLCL2, PLCXD1, PLCXD3, PLD1, PLD2, PLEK, PLEKHF1, PLEKHG2, PLEKHG5, PLEKHM1, PLEKHN1, PLG, PLIN1, PLIN5, PLP2, PLXNA1, PLXND1, PM20D1, PMAIP1, PMP2, PMVK, PNLIPRP1, PNLIPRP3, PNMA5, PNP, PNPLA7, POLR2J2, POLR2L, POLR3G, POMC, PON3, POP4, PORCN, POTEE, POTEG, POTEI, POTEJ, POTEM, POU5F1B, POU6F2, PP2D1, PPARD, PPBP, PPIF, PPL, PPP1R12C, PPP1R1A, PPP2R2B, PPP2R2C, PPP4R1, PPP4R4, PPP6R2, PRB1, PRB3, PREX1, PRF1, PRICKLE3, PRIMA1, PRKCD, PRKX, PRLR, PROK1, PROK2, PROM2, PROSER3, PRR9, PRSS1, PRSS27, PRSS33, PRTG, PSAPL1, PSCA, PSG11, PSG2, PSG3, PSG6, PSG7, PSG8, PSG9, PSTPIP1, PTAFR, PTCHD4, PTGDR, PTGDR2, PTGER2, PTHLH, PTP4A3, PTPN13, PTPN7, PTPRD, PTPRE, PTPRN, PTTG1, PUM3, PWWP3B, PXDN, PYGL, QRICH2, QTRT1, RAB24, RAB26, RAB27B, RAB38, RAB3A, RAB3B, RAB3C, RABGGTA, RAET1E, RAET1G, RAET1L, RANBP17, RAP1GAP, RAPGEF3, RASD1, RASD2, RASGEF1B, RASL11B, RBBP8, RBM20, RBP5, RDH12, RDH16, REC114, REC8, REG1A, REG1B, REG3A, REG3G, REG4, REP15, RETNLB, RFLNA, RFPL4B, RFT1, RFX6, RFX8, RGMB, RGS11, RGS14, RGS20, RHAG, RHBG, RHCG, RHOV, RIBC2, RIIAD1, RIMBP2, RIMS3, RIPOR2, RIPOR3, RMC1, RMND5B, RNASE1, RNASE2, RNASE7, RNF123, RNF144B, RNF152, RNF213, RNF222, RNF224, RNF225, RNF44, RNLS, RORC, RP1, RPA4, RPE65, RPL28, RPL29, RPLP1, RPRM, RPS16, RPS26, RPS4Y1, RPS6KA6, RPTN, RRAD, RRP1, RSAD2, RSKR, RTL1, RTL8C, RXFP1, S100A1, S100A11, S100A12, S100A14, S100A16, S100A2, S100A3, S100A4, S100A5, S100A7, S100A7A, S100A8, S100A9, S100B, SACK1A, SACK1C, SACK1G, SALL1, SALL4, SAMD5, SAMD9, SASH1, SAXO2, SBNO2, SBSN, SCARF1, SCEL, SCGB1A1, SCGB1D2, SCGB2B2, SCGN, SCML2, SCN9A, SCNN1A, SCNN1B, SCNN1D, SCNN1G, SCT, SDK2, SDR16C5, SDR9C7, SEC16B, SELENBP1, SEMA3F, SEMA4A, SEMA4B, SEMA6A, SEMA6B, SEPTIN14, SERINC4, SERPINA1, SERPINA10, SERPINA11, SERPINA7, SERPINB11, SERPINB12, SERPINB13, SERPINB2, SERPINB3, SERPINB4, SERPINB9, SERPIND1, SERPINE1, SETSIP, SFN, SFRP1, SFTPA2, SFTPB, SGSM2, SGSM3, SH2D1B, SH2D2A, SH2D3C, SH2D6, SH2D7, SH3BGRL3, SH3GL2, SHC2, SHFL, SHISA6, SHOC1, SHROOM2, SIGLEC11, SIGLEC14, SIGLEC9, SIK1, SLAMF9, SLC10A6, SLC11A1, SLC12A7, SLC13A2, SLC16A1, SLC16A7, SLC16A9, SLC18A1, SLC1A2, SLC22A10, SLC22A15, SLC22A23, SLC22A25, SLC22A4, SLC23A1, SLC24A5, SLC25A2, SLC25A27, SLC26A5, SLC26A9, SLC27A5, SLC28A2, SLC2A12, SLC2A2, SLC30A8, SLC37A1, SLC37A2, SLC38A5, SLC39A2, SLC3A1, SLC46A2, SLC4A4, SLC51B, SLC5A5, SLC5A8, SLC6A11, SLC6A15, SLC6A17, SLC6A19, SLC6A7, SLC7A8, SLC7A9, SLC9A2, SLC9A4, SLC9A7, SLC9C2, SLN, SLPI, SLURP1, SMAD9, SMC1B, SMCO2, SMIM24, SMLR1, SMN2, SMTNL2, SNAI1, SNAI2, SNAPC4, SNCG, SNRPN, SNTG2, SNTN, SNX24, SNX31, SOCS2, SOCS3, SOHLH1, SOHLH2, SORCS3, SOSTDC1, SOX14, SOX15, SOX2, SP6, SP9, SPACA4, SPAG17, SPATA12, SPATA31A6, SPDEF, SPDL1, SPDYE2B, SPESP1, SPI1, SPINK1, SPINK13, SPINK4, SPINK5, SPINK6, SPINK7, SPINK8, SPINK9, SPIRE2, SPMIP5, SPMIP6, SPNS2, SPPL2B, SPRN, SPRR1A, SPRR1B, SPRR2A, SPRR2B, SPRR2D, SPRR2E, SPRR2F, SPRR2G, SPRR3, SPRR4, SPTBN5, SRPX, SST, SSTR1, SSX2, SSX3, SSX5, ST3GAL6, ST6GALNAC1, STAB1, STAR, STARD4, STARD5, STATH, STEAP1, STEAP1B, STIMATE, STK10, STK31, STK32A, STK32B, STMN4, STX10, STX11, STX1A, SULT1A4, SULT1B1, SULT1C2, SULT1C3, SULT1C4, SULT2A1, SULT2B1, SUMO4, SV2C, SYCP2, SYN2, SYNPO, SYNPR, SYT16, SYT2, SYT9, SYTL1, SYTL3, SYTL5, TAAR1, TACC2, TACR3, TAF1C, TAF7L, TAS1R3, TAS2R4, TAS2R50, TBC1D2, TBC1D9B, TBCA, TBL1Y, TBX10, TBX4, TCIM, TCIRG1, TCOF1, TDRP, TENM1, TENM2, TENT5A, TENT5B, TENT5D, TEPSIN, TEX35, TEX55, TFAP2B, TFF1, TFF2, TFF3, TG, TGM1, TGM3, TGM4, TGM5, TGM6, TGM7, THBD, THEM5, THNSL2, THOC3, THOC7, TIAM1, TICAM1, TIMM22, TLCD3A, TLE6, TLN2, TLX3, TM4SF1, TM4SF19, TMCC3, TMED6, TMEM154, TMEM171, TMEM190, TMEM200A, TMEM207, TMEM236, TMEM255B, TMEM259, TMEM40, TMEM45A, TMEM63A, TMEM63C, TMEM79, TMEM86B, TMEM88, TMEM8B, TMOD1, TMPRSS11A, TMPRSS11B, TMPRSS11D, TMPRSS11E, TMPRSS11F, TMPRSS13, TMPRSS2, TMPRSS9, TNC, TNFRSF10C, TNFRSF25, TNFRSF4, TNFSF18, TNIP3, TNNI3K, TOM1L2, TP53AIP1, TP63, TPH1, TPPP, TPRG1, TPSG1, TRABD2B, TRAM1L1, TRAPPC5, TRDN, TREM1, TREML2, TREML4, TREX2, TRIM29, TRIM3, TRIM40, TRIM43, TRIM50, TRIM72, TRIM73, TRIM74, TRIP10, TRIP13, TRMT1, TRMT61B, TRNP1, TRPM2, TRPM3, TRPV4, TSLIG3C, TSNAXIP1, TSPAN32, TSPYL2, TTC29, TTC9, TTLL6, TTN, TTR, TUBA1C, TUBA3C, TUBA4A, TUBB2A, TUBB2B, TUBB6, TUBG1, TULP2, TWIST2, TYK2, TYMP, TYROBP, UBA7, UBAP1, UBD, UBE2QL1, UBXN11, UCN2, UGT1A4, UGT1A7, UGT1A9, UGT2A3, UGT2B10, UGT2B11, UGT2B15, UGT2B17, ULK4, UNC13B, UNC13C, UNC45B, UNC5CL, UNC5D, UNC79, UNC93A, UQCRFS1, URI1, USHBP1, USP9Y, UTS2, VAV3, VCX, VCX3A, VILL, VLDLR, VPS50, VPS53, VSIG10L, VSIG8, VSNL1, VSTM2B, WAS, WASHC1, WDR91, WFDC10B, WFDC12, WFDC5, WHRN, WIF1, WNK2, WSCD1, WWC3, XAGE1A, XDH, XG, XKR6, YOD1, ZBED2, ZBTB16, ZDHHC11, ZDHHC11B, ZDHHC19, ZFP28, ZFP3, ZFP36, ZFP42, ZFP57, ZFY, ZG16, ZGLP1, ZNF132, ZNF134, ZNF135, ZNF185, ZNF233, ZNF256, ZNF257, ZNF285, ZNF287, ZNF300, ZNF354B, ZNF365, ZNF385B, ZNF416, ZNF429, ZNF43, ZNF454, ZNF470, ZNF474, ZNF479, ZNF486, ZNF492, ZNF518B, ZNF544, ZNF556, ZNF570, ZNF587, ZNF610, ZNF626, ZNF66, ZNF671, ZNF676, ZNF679, ZNF682, ZNF695, ZNF710, ZNF716, ZNF727, ZNF730, ZNF736, ZNF750, ZNF793, ZNF804B, ZNF85, ZNF860, ZNF880, ZNF90, ZNF93, ZNF98, ZNF99, ZP1, ZSCAN4, ZYX
